Gene lists read by software from the paper's tables and supplementary files (Rummagene). Names were converted to human gene symbols, whatever the organism studied; row order is not kept.

Genes (18): CALCA CCL2 CCL5 CXCL10 CXCL9 IL10 IL13 IL15 IL17A IL2 IL3 IL4 IL5 IL6 IL7 IL9 LIF VEGFA
Column: elife-74561-fig6-data1.xlsx-Sheet1-Unnamed_5
Caption: BM and PB levels of MDSC populations and cytokine levels raw data

Paper: PMC8846591
